Paper: PMC8206113
Source: Rummagene, which extracts columns of genes from supplementary tables. Genes are given as human symbols even where the study used another organism, and not in the table's order.

Column: 41598_2021_91897_MOESM1_ESM.docx-0-Original_Member
Caption: Immune cells and adipocytes fraction were estimated by xCell algorithm35 using R (Table **S4**)  Supplementary Information
Genes (200): ABCA1, ABCB8, ACAA2, ACADL, ACADM, ACADS, ACLY, ACO2, ACOX1, ADCY6, ADIG, ADIPOQ, ADIPOR2, AGPAT3, AIFM1, AK2, ALDH2, ALDOA, ANGPT1, ANGPTL4, APLP2, APOE, ARAF, ARL4A, ATL2, ATP1B3, ATP5PO, BAZ2A, BCKDHA, BCL2L13, BCL6, C3, CAT, CAVIN1, CAVIN2, CCNG2, CD151, CD302, CD36, CDKN2C, CHCHD10, CHUK, CIDEA, CMBL, CMPK1, COL15A1, COL4A1, COQ3, COQ5, COQ9, COX6A1, COX7B, COX8A, CPT2, CRAT, CS, CYC1, CYP4B1, DBT, DDT, DECR1, DGAT1, DHCR7, DHRS7, DHRS7B, DLAT, DLD, DNAJB9, DNAJC15, DRAM2, ECH1, ECHS1, ELMOD3, ELOVL6, ENPP2, EPHX2, ESRRA, ESYT1, ETFB, FABP4, FAH, FZD4, G3BP2, GADD45A, GBE1, GHITM, GPAM, GPAT4, GPD2, GPHN, GPX3, GPX4, GRPEL1, HADH, HIBCH, HSPB8, IDH1, IDH3A, IDH3G, IFNGR1, IMMT, ITGA7, ITIH5, ITSN1, JAGN1, LAMA4, LEP, LIFR, LIPE, LPCAT3, LPL, LTC4S, MAP4K3, MCCC1, MDH2, ME1, MGLL, MGST3, MIGA2, MRAP, MRPL15, MTARC2, MTCH2, MYLK, NABP1, NDUFA5, NDUFAB1, NDUFB7, NDUFS3, NKIRAS1, NMT1, OMD, ORM1, PDCD4, PEMT, PEX14, PFKFB3, PFKL, PGM1, PHLDB1, PHYH, PIM3, PLIN2, POR, PPARG, PPM1B, PPP1R15B, PRDX3, PREB, PTCD3, PTGER3, QDPR, RAB34, REEP5, REEP6, RETN, RETSAT, RIOK3, RMDN3, RNF11, RREB1, RTN3, SAMM50, SCARB1, SCP2, SDHB, SDHC, SLC19A1, SLC1A5, SLC25A1, SLC25A10, SLC27A1, SLC5A6, SLC66A3, SNCG, SOD1, SORBS1, SOWAHC, SPARCL1, SQOR, SSPN, STAT5A, STOM, SUCLG1, SULT1A1, TALDO1, TANK, TKT, TOB1, TST, UBC, UBQLN1, UCK1, UCP2, UQCR10, UQCR11, UQCRC1, UQCRQ, VEGFB, YWHAG

Column: 41598_2021_91897_MOESM1_ESM.docx-3-Unnamed_0
Caption: Immune cells and adipocytes fraction were estimated by xCell algorithm35 using R (Table **S4**)  Supplementary Information
Genes (193): ABCA1, ABCB8, ACAA2, ACADL, ACADM, ACADS, ACLY, ACO2, ACOX1, ADCY6, ADIG, ADIPOQ, ADIPOR2, AGPAT3, AIFM1, AK2, ALDH2, ALDOA, ANGPT1, ANGPTL4, APLP2, APOE, ARAF, ARL4A, ATL2, ATP1B3, BAZ2A, BCKDHA, BCL2L13, BCL6, C3, CAT, CCNG2, CD151, CD302, CD36, CDKN2C, CHCHD10, CHUK, CIDEA, CMBL, CMPK1, COL15A1, COL4A1, COQ3, COQ5, COQ9, COX6A1, COX7B, COX8A, CPT2, CRAT, CS, CYC1, CYP4B1, DBT, DDT, DECR1, DGAT1, DHCR7, DHRS7, DHRS7B, DLAT, DLD, DNAJB9, DNAJC15, DRAM2, ECH1, ECHS1, ELMOD3, ELOVL6, ENPP2, EPHX2, ESRRA, ESYT1, ETFB, FABP4, FAH, FZD4, G3BP2, GADD45A, GBE1, GHITM, GPAM, GPD2, GPHN, GPX3, GPX4, GRPEL1, HADH, HIBCH, HSPB8, IDH1, IDH3A, IDH3G, IFNGR1, IMMT, ITGA7, ITIH5, ITSN1, JAGN1, LAMA4, LEP, LIFR, LIPE, LPCAT3, LPL, LTC4S, MAP4K3, MCCC1, MDH2, ME1, MGLL, MGST3, MRAP, MRPL15, MTCH2, MYLK, NABP1, NDUFA5, NDUFAB1, NDUFB7, NDUFS3, NKIRAS1, NMT1, OMD, ORM1, PDCD4, PEMT, PEX14, PFKFB3, PFKL, PGM1, PHLDB1, PHYH, PIM3, PLIN2, POR, PPARG, PPM1B, PPP1R15B, PRDX3, PREB, PTCD3, PTGER3, QDPR, RAB34, REEP5, REEP6, RETN, RETSAT, RIOK3, RMDN3, RNF11, RREB1, RTN3, SAMM50, SCARB1, SCP2, SDHB, SDHC, SLC19A1, SLC1A5, SLC25A1, SLC25A10, SLC27A1, SLC5A6, SLC66A3, SNCG, SOD1, SORBS1, SOWAHC, SPARCL1, SSPN, STAT5A, STOM, SUCLG1, SULT1A1, TALDO1, TANK, TKT, TOB1, TST, UBC, UBQLN1, UCK1, UCP2, UQCR10, UQCR11, UQCRC1, UQCRQ, VEGFB, YWHAG
